Paper: PMC7339824
Source: Rummagene, which extracts columns of genes from supplementary tables. Genes are given as human symbols even where the study used another organism, and not in the table's order.

Column: v1.xml-Table_2-Gene_Symbol
Genes (22): ARNT2, ATN1, BCL2, BLCAP, C12orf57, CASP10, CHST15, DOK3, EPB41L1, FARP2, FBP1, FBXL16, LYG1, MACROH2A2, NT5M, PPID, RASSF1, SAT1, SLC16A14, SOBP, SSH3, TXNDC9

Column: v1.xml-Table_2-Gene_symbol
Genes (26): ALDH3B1, ATP9A, BCL2, CEP85L, CHAF1A, CHMP4B, DHX30, ERLIN2, HNRNPH1, MAN2A1, MGLL, NFS1, NIPSNAP2, PARP14, POU6F1, PPP1R1A, PRDM16, PYCARD, RPAIN, SAT1, SH2B3, STK33, TGOLN2, TUBE1, TUG1, TUSC1

Column: v1.xml-Table_2-Gene_symbol_1
Genes (20): DENND3, EOMES, EPS8L2, FAM111A, LONRF1, LRRC39, OGFRL1, POPDC2, PPP1R3D, RHBDL2, SOWAHC, STAT3, TCTN1, TESMIN, TTC33, TUSC1, UBR4, WRN, ZC3HAV1, ZNF586
